Paper: PMC2993927
Gene lists read by software from the paper's tables and supplementary files (Rummagene). Names were converted to human gene symbols, whatever the organism studied; row order is not kept.

Column: pone.0014122.s006.xls-combined_human_CM_list_may2009-Supplementary_Table_3_List_of_experimentally_verified_CM_genes_in_human
Caption: retrieved from the three sources and the complete list is provided in the Supplementary **Table S3**  List of experimentally verified CM genes in human. Again, “-” indicates annotation for the gene is missing. In the “CORUM complex” column, each complex name is followed by a PubMed ID, providing supporting experimental evidence for the complex.(0.19 MB XLS)  Click here for additional data file
Genes (381): ACTB, ACTG1, ACTL6A, ACTL6B, ACTR5, ACTR6, ACTR8, ADAR, AEBP2, AK6, ARID1A, ARID1B, ARID2, ARID4A, ARID4B, ASF1A, ASF1B, ASH1L, ASH2L, ATF7IP, ATF7IP2, ATR, ATRX, ATXN7, AURKB, BAZ1A, BAZ1B, BAZ2A, BCL6, BMI1, BNIP3, BPTF, BRCA1, BRCA2, BRD8, BRMS1, BRMS1L, CALM1, CALR, CARM1, CBX2, CBX3, CBX4, CBX8, CCNC, CCNY, CDK2AP1, CDK8, CDYL, CECR2, CHAF1A, CHAF1B, CHD1, CHD3, CHD4, CHD6, CHEK2, CHRAC1, CORO2A, CPA4, CPSF2, CREBBP, CSNK2A1, CTBP1, CTBP2, DHX30, DHX9, DMAP1, DNMT3B, DNTT, DNTTIP2, DOT1L, DPF2, DPY30, DRAP1, EAF2, EED, EFTUD2, EHMT1, EHMT2, EIF3L, EP300, EP400, EPC1, EPC2, ERCC3, ESR1, EZH2, FOXP3, GATAD2A, GATAD2B, GPS2, GSE1, GTF2B, GTF2E1, GTF2F1, GTF2H1, GTF2H3, GTF3C4, H2AX, H2AZ1, H2BC21, H2BC26, H3C15, HASPIN, HAT1, HCFC1, HDAC1, HDAC10, HDAC11, HDAC2, HDAC3, HDAC4, HDAC5, HDAC6, HDAC7, HDAC8, HDAC9, HDLBP, HELLS, HIPK2, HIRA, HMG20A, HMG20B, HMGA1, HNRNPC, HNRNPR, HSP90AA1, HSP90AB1, HSPA4, HSPA5, HSPA8, HUWE1, ING1, ING2, ING3, INO80, INO80C, INO80D, INO80E, KANSL1, KAT2A, KAT2B, KAT5, KAT6A, KAT6B, KAT7, KAT8, KDM1A, KDM2A, KDM2B, KDM3A, KDM3B, KDM4A, KDM4B, KDM4C, KDM4D, KDM5A, KDM5B, KDM5C, KDM5D, KIF11, KIF4A, KMT2A, KMT2C, KMT2D, KMT2E, KMT5A, KMT5B, KMT5C, L3MBTL2, LCOR, MACROH2A1, MACROH2A2, MAP3K12, MAPK1, MAPK3, MBD1, MBD2, MBD3, MCRS1, MEAF6, MECP2, MED1, MED12, MED13, MED14, MED16, MED17, MED21, MED23, MED24, MEN1, MLLT1, MORF4L1, MORF4L2, MRGBP, MSH2, MSH6, MSL2, MSL3, MTA1, MTA2, MTA3, MXD1, MYC, NASP, NCOA6, NCOR1, NCOR2, NEK9, NFRKB, NKX3-1, NKX3-2, NPM1, NPM2, NSD1, NSD3, OGT, PABPC1, PADI4, PARP1, PBRM1, PCNA, PCSK4, PHB1, PHC1, PHC2, PHC3, PHF21A, PHF21B, PIAS3, PML, POLE3, POLR2A, POLR2B, PPARGC1A, PRDM2, PRMT1, PRMT5, PRMT6, PRMT7, PRMT8, PTCD3, RAD21, RAN, RBBP4, RBBP5, RBBP7, RBM4, RBPJ, RCOR1, RCOR3, RING1, RNF2, RNF20, RNF40, RPS6KA4, RPS6KA5, RREB1, RSF1, RUVBL1, RUVBL2, SAP130, SAP18, SAP25, SAP30, SCMH1, SCYL1, SERPIND1, SET, SETD1A, SETD1B, SETD2, SETD7, SETDB1, SETDB2, SF3A1, SF3B3, SIN3A, SIN3B, SIRT1, SIRT2, SIRT3, SIRT4, SIRT5, SIRT6, SIRT7, SKI, SMAD1, SMAD3, SMARCA1, SMARCA2, SMARCA4, SMARCA5, SMARCAD1, SMARCB1, SMARCC1, SMARCC2, SMARCD1, SMARCD2, SMARCD3, SMARCE1, SMC1A, SMC2, SMC3, SMC4, SMYD2, SND1, SP1, SPI1, SRCAP, SSB, SSRP1, ST13, STAG1, STAG2, STAT6, SUDS3, SUPT16H, SUPT3H, SUPT4H1, SUPT5H, SUPT6H, SUPT7L, SUV39H1, SUV39H2, SUZ12, SYCP3, SYMPK, TADA1, TADA3, TAF1, TAF10, TAF12, TAF13, TAF2, TAF4, TAF5, TAF5L, TAF6, TAF6L, TAF7, TBL1X, TBL1XR1, TBP, TCF3, TERF1, TFPT, TLE1, TLE2, TLE3, TLE4, TLE6, TNP1, TOP2B, TRIM28, TRIM33, TRRAP, TUBA4A, TUBB, UBE2E1, UBE2N, USP22, VDR, VPS72, WDR5, WDR82, XRCC5, XRCC6, YBX3, YEATS4, YY1, ZBTB33, ZEB1, ZEB2, ZMYM2, ZMYM3, ZNF217, ZNF516, ZNHIT1

Column: pone.0014122.s006.xls-combined_human_CM_list_may2009-Unnamed_3
Genes (386): ACTB, ACTG1, ACTL6A, ACTL6B, ACTR5, ACTR6, ACTR8, ADAR, AEBP2, ARID1A, ARID1B, ARID2, ARID4A, ARID4B, ASF1A, ASF1B, ASH1L, ASH2L, ATF7IP, ATF7IP2, ATR, ATRX, ATXN7, AURKB, BAZ1A, BAZ1B, BAZ2A, BCL6, BMI1, BNIP3, BPTF, BRCA1, BRCA2, BRD8, BRMS1, BRMS1L, CALM1, CALR, CARM1, CBX2, CBX3, CBX4, CBX8, CCNC, CCNY, CDK2AP1, CDK8, CDYL, CECR2, CHAF1A, CHAF1B, CHD1, CHD3, CHD4, CHD6, CHEK2, CHRAC1, CORO2A, CPA4, CPSF2, CREBBP, CSNK2A1, CTBP1, CTBP2, DHX30, DHX9, DMAP1, DNMT3B, DNTT, DNTTIP2, DOT1L, DPF2, DPY30, DRAP1, EAF2, EED, EFTUD2, EHMT1, EHMT2, EIF3L, EP300, EP400, EPC1, EPC2, ERCC3, ESR1, EZH2, FOXP3, GATAD2A, GATAD2B, GPS2, GSE1, GTF2B, GTF2E1, GTF2F1, GTF2H1, GTF2H3, GTF2I, GTF3C4, H2AX, H2AZ1, H2BC14, H2BC21, H2BC26, H2BC3, H3C10, H3C15, H4C13, HASPIN, HAT1, HCFC1, HDAC1, HDAC10, HDAC11, HDAC2, HDAC3, HDAC4, HDAC5, HDAC6, HDAC7, HDAC8, HDAC9, HDLBP, HELLS, HIPK2, HIRA, HMG20A, HMG20B, HMGA1, HNRNPC, HNRNPR, HSP90AA1, HSP90AB1, HSPA4, HSPA5, HSPA8, HUWE1, ING1, ING2, ING3, INO80, INO80B, INO80C, INO80D, INO80E, KANSL1, KAT2A, KAT2B, KAT5, KAT6A, KAT6B, KAT7, KAT8, KDM1A, KDM2A, KDM2B, KDM3A, KDM3B, KDM4A, KDM4B, KDM4C, KDM4D, KDM5B, KDM5C, KDM5D, KIF11, KIF4A, KMT2A, KMT2C, KMT2E, KMT5A, KMT5B, KMT5C, L3MBTL2, LCOR, MACROH2A1, MACROH2A2, MAP3K12, MAPK1, MAPK3, MBD1, MBD2, MBD3, MCRS1, MEAF6, MECP2, MED1, MED12, MED13, MED14, MED16, MED17, MED21, MED23, MED24, MEN1, MLLT1, MORF4L1, MORF4L2, MRGBP, MSH2, MSH6, MSL2, MSL3, MTA1, MTA2, MTA3, MXD1, MYC, NASP, NCOA6, NCOR1, NCOR2, NEK9, NFRKB, NKX3-1, NKX3-2, NPM1, NPM2, NSD1, NSD3, OGT, PABPC1, PADI4, PARP1, PBRM1, PCNA, PCSK4, PHB1, PHC1, PHC2, PHC3, PHF21A, PHF21B, PIAS3, PML, POLE3, POLR2A, POLR2B, PPARGC1A, PRDM2, PRKDC, PRMT1, PRMT5, PRMT6, PRMT7, PRMT8, PTCD3, RAD21, RAN, RBBP4, RBBP5, RBBP7, RBM14, RBPJ, RCOR1, RCOR3, RING1, RNF2, RNF20, RNF40, RPS6KA4, RPS6KA5, RREB1, RSF1, RUVBL1, RUVBL2, SAP130, SAP18, SAP30, SCMH1, SCYL1, SERPIND1, SET, SETD1A, SETD1B, SETD2, SETD7, SETDB1, SETDB2, SF3A1, SF3B3, SIN3A, SIN3B, SIRT1, SIRT2, SIRT3, SIRT4, SIRT5, SIRT6, SIRT7, SKI, SMAD1, SMAD3, SMARCA1, SMARCA2, SMARCA4, SMARCA5, SMARCAD1, SMARCB1, SMARCC1, SMARCC2, SMARCD1, SMARCD2, SMARCD3, SMARCE1, SMC1A, SMC2, SMC3, SMC4, SMYD2, SND1, SP1, SPI1, SRCAP, SSB, SSRP1, ST13, STAG1, STAG2, STAT6, SUDS3, SUPT16H, SUPT3H, SUPT4H1, SUPT5H, SUPT6H, SUPT7L, SUV39H1, SUV39H2, SUZ12, SYCP3, SYMPK, TADA1, TADA2A, TADA3, TAF1, TAF10, TAF12, TAF13, TAF2, TAF4, TAF5, TAF5L, TAF6, TAF6L, TAF7, TAF9, TBL1X, TBL1XR1, TBP, TCF3, TERF1, TFPT, TLE1, TLE2, TLE3, TLE4, TLE6, TNP1, TOP2B, TRIM28, TRIM33, TRRAP, TUBA4A, TUBB, UBE2E1, UBE2N, USP22, VDR, VPS72, WDR5, WDR82, XRCC5, XRCC6, YBX3, YEATS4, YY1, ZBTB33, ZEB1, ZEB2, ZMYM2, ZMYM3, ZNF217, ZNF516, ZNHIT1

Column: pone.0014122.s009.xls-Sheet1-Supplementary_Table_6_Bromodomain-containing_predicted_CM_genes
Caption: also contain other domains in different arrangements –architectures- along the gene sequence (see Supplementary **Table S6**)  Bromodomain-containing CM genes predicted by SVM-based and/or orthology-based approaches.(0.02 MB XLS)  Click here for additional data file
Genes (19): ATAD2B, BAZ2B, BRD1, BRD2, BRD3, BRD4, BRD7, BRD9, BRDT, BRPF1, BRPF3, BRWD1, BRWD3, PHIP, TAF1L, TRIM24, TRIM66, ZMYND11, ZMYND8

Column: pone.0014122.s007.xls-SVM-prediction-Ensembl; pone.0014122.s007.xls-SVM_predictions-Supplementary_Table_4_List_of_SVM_predicted_CM_genes_in_human
Caption: our SVM-based consensus procedure predicted a total of 379 candidate human CM genes (Supplementary **Table S4**)  List of CM genes predicted with our SVM-based approach in human. “Pfam ID” column provides the name of Pfam domains contained in a gene. The “mean SVM_score” column is the average of SVM scores of predictions (SVM score>0 means the gene is predicted as a CM gene, otherwise, it is predicted as a non-CM gene). The “SVM_std” column is the standard deviation of the mean. The “Frequency of prediction” column indicates how many times the gene is randomly selected for prediction. The value of this column should be around 200, but due to randomization, some genes are picked more frequently than other genes. The “P_value” column provides the probability the SVM score is ≤0, which indicates that gene is classified as a non-CM gene, assuming normal distribution for the SVM scores. This list of 379 genes is divided into two sections. The first section, marked in green, contains genes coding for the 329 non-redundant proteins (including 61 proteins that belong to the actin family and the histone family). The second section, marked in blue, lists genes coding for proteins which have been already identified as known or candidate CM proteins archived in the Supplementary Table 3 or in the first section of this table, respectively.(0.69 MB XLS)  Click here for additional data file
Genes (316): AANAT, ACTA1, ACTA2, ACTBL2, ACTC1, ACTG2, ACTL7A, ACTL7B, ACTL8, ACTL9, ACTR10, ACTR1A, ACTR1B, ACTR2, ACTR3, ACTR3B, ACTR3C, ACTRT1, ACTRT2, ACTRT3, AK5, AK7, ARID3A, ARID3B, ARID3C, ARID5A, ARID5B, ASPNAT, ATAD2, ATAD2B, ATM, ATXN7L1, ATXN7L2, ATXN7L3, BAHD1, BAZ2B, BDP1, BNIP3L, BRD1, BRD2, BRD3, BRD4, BRD7, BRD9, BRDT, BRF1, BRPF1, BRPF3, BRWD1, BRWD3, BTAF1, CBX1, CBX5, CBX6, CBX7, CCDC40, CDC45, CDC5L, CDC73, CDY1, CDY1B, CDY2A, CDY2B, CDYL2, CENPA, CFDP1, CHD1L, CHD2, CHD5, CHD7, CHD8, CHD9, CRAMP1, CXXC1, DAXX, DCAF1, DMTF1, DNAJC1, DNAJC2, DNMT1, DNMT3A, DPF1, DYDC1, DYDC2, ELP1, ELP3, ELP4, ERCC6L, ERCC6L2, EZH1, FAM9B, G2E3, GID8, GNPNAT1, GON4L, GRHPR, GTF2F2, H2AC1, H2AC11, H2AC13, H2AC20, H2AC21, H2AC25, H2AC6, H2AC7, H2AZ2, H2BC1, H2BC11, H2BC12, H2BC13, H2BC18, H2BC4, H2BC5, H2BW1, H2BW2, H3-3A, H3-3B, H3-4, H3-5, H3C12, H3C13, H3C14, H3C4, H4C11, H4C16, H4C3, H4C8, HR, HSPBAP1, ING4, ING5, INTS12, ISOC1, ISOC2, JADE1, JADE2, JADE3, JARID2, JMJD1C, JMJD4, JMJD6, KAT14, KDM6B, KDM7A, L3MBTL1, L3MBTL3, L3MBTL4, LARP7, LCORL, LEO1, MBD4, MBD5, MBD6, MBTD1, MCM10, MCM2, MCM3, MCM4, MCM5, MCM6, MCM7, MCM8, MCM9, MDM2, MDM4, MED13L, MIDEAS, MIER1, MIER2, MIER3, MIS18BP1, MLLT10, MLLT3, MPHOSPH8, MSH3, MTF2, MYSM1, NAA10, NAA11, NAA20, NAA30, NAA40, NAA50, NAA60, NAMPT, NAPRT, NAT10, NAT14, NAT8, NAT9, NFYC, NME5, NPM3, NSD2, NUP50, OFD1, ORC1, ORC2, ORC6, PAF1, PAFAH1B1, PHF1, PHF10, PHF12, PHF13, PHF14, PHF19, PHF2, PHF20, PHF20L1, PHF23, PHF8, PHGDH, PHIP, PHRF1, PIAS1, PIAS2, PIAS4, POLA1, POLA2, POLD2, POLE, POLE2, POLE4, POLR3B, POTEE, POTEF, POTEJ, POTEM, PRDM1, PRDM5, PRDM6, PRIM1, PRIM2, PRIMPOL, PYGO1, PYGO2, RAD1, RAD54B, RAD54L, RAD54L2, RANBP1, RANBP3, RANBP3L, RBPJL, RCOR2, REC8, RERE, RNF125, RNF138, RTF1, SAT2, SCML2, SETD3, SETD4, SETD5, SETD6, SETMAR, SHPRH, SMAD2, SMAD4, SMAD5, SMAD6, SMAD7, SMAD9, SMARCAL1, SMC1B, SMCHD1, SMG1, SMYD1, SMYD3, SMYD4, SMYD5, SNAPC4, SNPH, STAG3, TADA2B, TAF11, TAF1L, TAF3, TAF4B, TAF7L, TAF8, TAF9B, TBL1Y, TBPL1, TBPL2, TCF19, TERF2, TIMELESS, TIPIN, TLE5, TNRC18, TOP1, TOP1MT, TOP2A, TRERF1, TRIM24, TRIM66, TTF1, TTF2, UBR7, UTY, YEATS2, ZBP1, ZMIZ1, ZMIZ2, ZMYM1, ZMYM4, ZMYM5, ZMYM6, ZMYND11, ZMYND8, ZNF541, ZRANB3, ZZZ3

Column: pone.0014122.s007.xls-SVM-prediction-Name
Genes (339): AANAT, ACTA1, ACTA2, ACTBL2, ACTC1, ACTG2, ACTL10, ACTL7A, ACTL7B, ACTL8, ACTR10, ACTR1A, ACTR1B, ACTR2, ACTR3, ACTR3B, ACTRT1, ACTRT2, AK5, AK7, ARID3A, ARID3B, ARID3C, ARID5A, ARID5B, ASPNAT, ATAD2, ATAD2B, ATM, ATXN7L1, ATXN7L2, ATXN7L3, BAHD1, BAZ2B, BDP1, BNIP3L, BRD1, BRD2, BRD3, BRD4, BRD7, BRD9, BRDT, BRF1, BRPF1, BRPF3, BRWD1, BRWD3, BTAF1, CBX1, CBX5, CBX6, CBX7, CCDC40, CDC45, CDC5L, CDC73, CDY1, CDY2A, CDYL2, CENPA, CFDP1, CHD1L, CHD2, CHD5, CHD7, CHD8, CHD9, CRAMP1, CXXC1, DAXX, DCAF1, DMTF1, DNAJC1, DNAJC2, DNMT1, DNMT3A, DPF1, DYDC1, DYDC2, ELP1, ELP3, ELP4, ERCC6, ERCC6L, ERCC6L2, EZH1, FAM9B, G2E3, GID8, GNPNAT1, GON4L, GRHPR, GTF2F2, H2AB1, H2AB2, H2AB3, H2AC1, H2AC11, H2AC12, H2AC13, H2AC14, H2AC15, H2AC16, H2AC17, H2AC18, H2AC19, H2AC20, H2AC21, H2AC25, H2AC4, H2AC6, H2AC7, H2AC8, H2AJ, H2AZ2, H2BC1, H2BC11, H2BC12, H2BC13, H2BC15, H2BC17, H2BC18, H2BC5, H2BC9, H2BW1, H2BW2, H3-3A, H3-3B, H3-4, H3-7, H3C1, H3C11, H3C12, H3C13, H3C14, H3C2, H3C3, H3C6, H3C7, H3C8, H4C11, H4C12, H4C14, H4C15, H4C16, H4C2, H4C3, H4C4, H4C5, H4C6, H4C7, H4C8, H4C9, HR, HSPBAP1, ING4, ING5, INTS12, ISOC1, ISOC2, JADE1, JADE2, JADE3, JARID2, JMJD1C, JMJD4, JMJD6, KDM6B, KDM7A, L3MBTL1, L3MBTL3, L3MBTL4, LARP7, LCORL, LEO1, MBD4, MBD5, MBD6, MBTD1, MCM10, MCM2, MCM3, MCM4, MCM5, MCM6, MCM7, MCM8, MCM9, MDM2, MDM4, MED13L, MIDEAS, MIER1, MIER2, MIER3, MIS18BP1, MLLT10, MLLT3, MLLT6, MPHOSPH8, MSH3, MTF2, MYSM1, NAA10, NAA11, NAA30, NAA40, NAA50, NAA60, NAMPT, NAPRT, NAT10, NAT14, NAT8, NAT9, NFYC, NME5, NPM3, NSD2, NUP50, OFD1, ORC1, ORC2, ORC6, PAF1, PAFAH1B1, PHF1, PHF10, PHF12, PHF13, PHF14, PHF19, PHF2, PHF20, PHF20L1, PHF23, PHF8, PHGDH, PHIP, PHRF1, PIAS1, PIAS2, PIAS4, POLA1, POLA2, POLD2, POLE, POLE2, POLE4, POLR3B, POTEE, POTEF, PRDM1, PRDM5, PRDM6, PRIM1, PRIM2, PRIMPOL, PYGO1, PYGO2, RAD1, RAD54B, RAD54L, RAD54L2, RANBP1, RANBP3, RANBP3L, RBM8A, RBPJL, RCOR2, REC8, RERE, RNF125, RNF138, RTF1, SAT2, SCML2, SETD3, SETD4, SETD5, SETD6, SETMAR, SHPRH, SMAD2, SMAD4, SMAD5, SMAD6, SMAD7, SMAD9, SMARCAL1, SMC1B, SMCHD1, SMG1, SMYD1, SMYD3, SMYD4, SMYD5, SNAPC4, SNPH, STAG3, TAF11, TAF1L, TAF3, TAF4B, TAF7L, TAF8, TAF9B, TBL1Y, TBPL1, TBPL2, TCF19, TERF2, TIMELESS, TIPIN, TLE5, TOP1, TOP1MT, TOP2A, TRERF1, TRIM24, TRIM66, TTF1, TTF2, UBR7, UTY, YEATS2, ZBP1, ZMIZ1, ZMIZ2, ZMYM1, ZMYM4, ZMYM5, ZMYM6, ZMYND11, ZMYND8, ZNF541, ZRANB3, ZZZ3

Column: pone.0014122.s007.xls-SVM-prediction-EntrezName
Genes (340): AANAT, ACTA1, ACTA2, ACTBL2, ACTC1, ACTG2, ACTL10, ACTL7A, ACTL7B, ACTL8, ACTR10, ACTR1A, ACTR1B, ACTR2, ACTR3, ACTR3B, ACTRT1, ACTRT2, ACTRT3, AK5, AK7, ARID3A, ARID3B, ARID3C, ARID5A, ARID5B, ASPNAT, ATAD2, ATAD2B, ATM, ATXN7L1, ATXN7L2, ATXN7L3, BAHD1, BAZ2B, BDP1, BNIP3L, BRD1, BRD2, BRD3, BRD4, BRD7, BRD9, BRDT, BRF1, BRPF1, BRPF3, BRWD1, BRWD3, BTAF1, CBX1, CBX5, CBX7, CCDC40, CDC45, CDC5L, CDC73, CDY1, CDY1B, CDY2A, CDY2B, CDYL2, CENPA, CFDP1, CHD1L, CHD2, CHD5, CHD7, CHD8, CHD9, CRAMP1, CXXC1, DAXX, DCAF1, DMTF1, DNAJC1, DNAJC2, DNMT1, DNMT3A, DPF1, DYDC1, DYDC2, ELP1, ELP3, ELP4, ERCC6L, ERCC6L2, EZH1, FAM9B, G2E3, GID8, GNPNAT1, GON4L, GRHPR, GTF2F2, H2AB1, H2AB2, H2AB3, H2AC1, H2AC11, H2AC12, H2AC13, H2AC14, H2AC15, H2AC16, H2AC17, H2AC18, H2AC19, H2AC20, H2AC21, H2AC25, H2AC4, H2AC6, H2AC8, H2AJ, H2AZ2, H2BC1, H2BC11, H2BC12, H2BC13, H2BC15, H2BC17, H2BC18, H2BC5, H2BC9, H2BW1, H2BW2, H3-3A, H3-3B, H3-4, H3-7, H3C1, H3C11, H3C12, H3C13, H3C14, H3C2, H3C3, H3C4, H3C6, H3C7, H3C8, H4C11, H4C12, H4C14, H4C15, H4C16, H4C2, H4C3, H4C4, H4C5, H4C6, H4C7, H4C8, H4C9, HR, HSPBAP1, ING4, ING5, INTS12, ISOC1, ISOC2, JADE1, JADE2, JADE3, JARID2, JMJD1C, JMJD4, JMJD6, KDM6B, KDM7A, L3MBTL1, L3MBTL3, L3MBTL4, LARP7, LCORL, LEO1, MBD4, MBD5, MBD6, MBTD1, MCM10, MCM2, MCM3, MCM4, MCM5, MCM6, MCM7, MCM8, MCM9, MDM2, MDM4, MED13L, MIDEAS, MIER1, MIER2, MIER3, MIS18BP1, MLLT10, MLLT3, MLLT6, MPHOSPH8, MSH3, MTF2, MYSM1, NAA10, NAA11, NAA30, NAA40, NAA50, NAA60, NAMPT, NAPRT, NAT10, NAT14, NAT8, NAT9, NFYC, NME5, NPM3, NSD2, NUP50, OFD1, ORC1, ORC2, ORC6, PAF1, PAFAH1B1, PHF1, PHF10, PHF12, PHF13, PHF14, PHF19, PHF2, PHF20, PHF20L1, PHF23, PHF8, PHGDH, PHIP, PHRF1, PIAS1, PIAS2, PIAS4, POLA1, POLA2, POLD2, POLE, POLE2, POLE4, POLR3B, POTEE, POTEF, PRDM1, PRDM5, PRDM6, PRIM1, PRIM2, PRIMPOL, PYGO1, PYGO2, RAD1, RAD54B, RAD54L, RAD54L2, RANBP1, RANBP3, RANBP3L, RBM8A, RBPJL, RCOR2, REC8, RERE, RNF125, RNF138, RTF1, SAT2, SCML2, SETD3, SETD4, SETD5, SETD6, SETMAR, SHPRH, SMAD2, SMAD4, SMAD5, SMAD6, SMAD7, SMAD9, SMARCAL1, SMC1B, SMCHD1, SMG1, SMYD1, SMYD3, SMYD4, SMYD5, SNAPC4, SNPH, STAG3, TADA2B, TAF11, TAF1L, TAF3, TAF4B, TAF7L, TAF8, TAF9B, TBL1Y, TBPL1, TBPL2, TCF19, TERF2, TIMELESS, TIPIN, TLE5, TOP1, TOP1MT, TOP2A, TRERF1, TRIM24, TRIM66, TTF1, TTF2, UBR7, UTY, YEATS2, ZBP1, ZMIZ1, ZMIZ2, ZMYM1, ZMYM4, ZMYM5, ZMYND11, ZMYND8, ZNF541, ZRANB3, ZZZ3

Column: pone.0014122.s007.xls-ORTH-prediction-Ensembl
Genes (213): ACSS2, ACTA1, ACTA2, ACTBL2, ACTC1, ACTG2, AGO1, AGO2, AGO3, AGO4, ANKHD1, ANKRD17, ASXL1, ASXL2, ATM, ATXN7L3, BAZ2B, BDP1, BRD1, BRD3, BRD4, BRDT, BRF1, BRPF1, BRPF3, BTAF1, CBX1, CBX5, CBX6, CDC14A, CDC14B, CDC45, CDC6, CDC7, CFDP1, CHCHD4, CHD2, CHD5, CTR9, CUL3, CUL4A, CUL4B, CXXC1, DCST1, DDX39A, EIF2S3, ELOC, ELP1, ELP2, ELP3, ELP4, ENY2, EZH1, FBXL19, FCF1, FMR1, FOXK1, FOXK2, FXR1, FXR2, G3BP1, G3BP2, GMPS, GTF2F2, GTF3C5, H1-0, H1-1, H1-2, H1-3, H1-4, H1-5, H2AC1, H2AC11, H2AC20, H2AC21, H2AC25, H2AC6, H2AZ2, H2BC1, H2BC11, H2BC12, H2BC13, H2BC18, H2BC4, H2BC5, H3-3B, H3-4, H3-5, H3C13, H3C4, H4C16, HCFC2, HMGB1, HMGB2, HMGB3, HMGB4, HSPA2, IGHMBP2, ING4, JADE1, JADE2, JADE3, KANSL3, KDM6A, KDM6B, KDM7A, LEO1, LMLN, LTN1, MBTD1, MCM10, MCM2, MCM3, MCM4, MCM5, MCM6, MCM7, METTL21C, MLLT10, MSH3, MTF2, NAA10, NAA11, NAA15, NAA16, NAP1L1, NAP1L2, NAP1L4, NCAPD2, NCAPG, NCAPH, NPTX1, NPTX2, NSD2, ORC1, ORC2, ORC4, ORC5, ORC6, PAF1, PGP, PHF1, PHF19, PHF2, PHF8, PIWIL1, PIWIL2, PIWIL3, PIWIL4, POLA1, POLA2, POLE, POLE2, POLR2D, PPA1, PPA2, PPIE, PPIF, PPP1CA, PPP1CB, PPP1CC, PRIM1, PRIM2, PSMD4, PSMD8, PUM1, PUM2, RAD18, RAD54L, RANBP3, RANBP3L, RANGAP1, RRAGA, RRAGB, RTF1, SETBP1, SP100, STK3, STK4, SUMO1, TADA2B, TAF1L, TAF7L, TBL1Y, TBPL2, TDRD9, THOC2, TLK1, TLK2, TOP1, TOP1MT, TOP2A, TOX, TOX2, TOX3, TOX4, UBA2, UBE2A, UBE2B, UBE2I, UPF1, USP48, UTY, VAPA, VAPB, VRK1, VRK2, WDR5B, ZBTB21, ZMIZ1, ZMIZ2, ZNHIT6, ZZZ3

Column: pone.0014122.s007.xls-ORTH-prediction-Name
Genes (226): ACSS2, ACTA1, ACTA2, ACTBL2, ACTC1, ACTG2, AGO1, AGO2, AGO3, AGO4, ANKHD1, ANKRD17, ASXL1, ASXL2, ATM, ATXN7L3, BAZ2B, BDP1, BRD1, BRD2, BRD3, BRD4, BRDT, BRF1, BRPF1, BRPF3, BTAF1, CBX1, CBX5, CBX6, CDC14A, CDC14B, CDC45, CDC6, CDC7, CFDP1, CHCHD4, CHD2, CHD5, CTCFL, CTR9, CUL3, CUL4A, CUL4B, CXXC1, DCST1, DDX39A, EIF2S3, ELOC, ELP1, ELP2, ELP3, ELP4, ENY2, EZH1, FBXL19, FCF1, FMR1, FOXK1, FOXK2, FXR1, FXR2, G3BP1, G3BP2, GMPS, GTF2F2, GTF3C5, H1-0, H1-1, H1-2, H1-3, H1-4, H1-5, H2AC1, H2AC11, H2AC12, H2AC14, H2AC18, H2AC20, H2AC21, H2AC25, H2AC4, H2AC6, H2AC7, H2AJ, H2AZ2, H2BC1, H2BC11, H2BC12, H2BC13, H2BC17, H2BC18, H2BC5, H2BC9, H3-3B, H3-4, H3-7, H3C1, H3C13, H4C16, HCFC2, HMGB1, HMGB2, HMGB3, HMGB4, HSPA2, IGHMBP2, ING4, JADE1, JADE2, JADE3, KANSL3, KDM6A, KDM6B, KDM7A, LEO1, LMLN, LTN1, MBTD1, MCM10, MCM2, MCM3, MCM4, MCM5, MCM6, MCM7, METTL21C, MLLT10, MLLT6, MSH3, MTF2, NAA10, NAA11, NAA15, NAA16, NAP1L1, NAP1L2, NAP1L4, NCAPD2, NCAPH, NPTX1, NPTX2, NSD2, ORC1, ORC2, ORC4, ORC5, ORC6, PAF1, PARG, PCGF2, PDXP, PGP, PHF1, PHF19, PHF2, PHF8, PIWIL1, PIWIL2, PIWIL3, PIWIL4, POLA1, POLA2, POLE, POLE2, POLR2D, PPA1, PPA2, PPIE, PPIF, PPP1CA, PPP1CB, PPP1CC, PRIM1, PRIM2, PSMD4, PSMD8, PUM1, PUM2, RAD18, RAD54L, RANBP3, RANBP3L, RANGAP1, RRAGA, RRAGB, RTF1, SETBP1, SP100, STK3, STK4, SUMO1, TAF1L, TAF7L, TBL1Y, TBPL2, TDRD9, THOC2, TLK1, TLK2, TOP1, TOP1MT, TOP2A, TOX, TOX2, TOX3, TOX4, UBA2, UBE2A, UBE2B, UBE2I, UPF1, USP27X, USP48, USP51, UTY, VAPA, VAPB, VRK1, VRK2, WDR5B, ZBTB21, ZMIZ1, ZMIZ2, ZNHIT6, ZZZ3

Column: pone.0014122.s007.xls-ORTH-prediction-EntrezName
Genes (226): ACSS2, ACTA1, ACTA2, ACTBL2, ACTC1, ACTG2, AGO1, AGO2, AGO3, AGO4, ANKRD17, ASXL1, ASXL2, ATM, ATXN7L3, BAZ2B, BDP1, BRD1, BRD2, BRD3, BRD4, BRDT, BRF1, BRPF1, BRPF3, BTAF1, CBX1, CBX5, CDC14A, CDC14B, CDC45, CDC6, CDC7, CFDP1, CHCHD4, CHD2, CHD5, CTCFL, CTR9, CUL3, CUL4A, CUL4B, CXXC1, DCST1, DDX39A, EIF2S3, ELOC, ELP1, ELP2, ELP3, ELP4, ENY2, EZH1, FBXL19, FCF1, FMR1, FOXK1, FOXK2, FXR1, FXR2, G3BP1, G3BP2, GMPS, GTF2F2, GTF3C5, H1-0, H1-1, H1-2, H1-3, H1-4, H1-5, H2AC1, H2AC11, H2AC12, H2AC14, H2AC18, H2AC20, H2AC21, H2AC25, H2AC4, H2AC6, H2AJ, H2AZ2, H2BC1, H2BC11, H2BC12, H2BC13, H2BC17, H2BC18, H2BC5, H2BC9, H3-3B, H3-4, H3-7, H3C1, H3C13, H3C4, H4C16, HCFC2, HMGB1, HMGB2, HMGB3, HMGB4, HSPA2, IGHMBP2, ING4, JADE1, JADE2, JADE3, KANSL3, KDM6A, KDM6B, KDM7A, LEO1, LMLN, LTN1, MBTD1, MCM10, MCM2, MCM3, MCM4, MCM5, MCM6, MCM7, METTL21C, MLLT10, MLLT6, MSH3, MTF2, NAA10, NAA11, NAA15, NAA16, NAP1L1, NAP1L2, NAP1L4, NCAPD2, NCAPG, NCAPH, NPTX1, NPTX2, NSD2, ORC1, ORC2, ORC4, ORC5, ORC6, PAF1, PARG, PCGF2, PDXP, PGP, PHF1, PHF19, PHF2, PHF8, PIWIL1, PIWIL2, PIWIL3, PIWIL4, POLA1, POLA2, POLE, POLE2, POLR2D, PPA1, PPA2, PPIE, PPIF, PPP1CA, PPP1CB, PPP1CC, PRIM1, PRIM2, PSMD4, PSMD8, PUM1, PUM2, RAD18, RAD54L, RANBP3, RANBP3L, RANGAP1, RRAGA, RRAGB, RTF1, SETBP1, SP100, STK3, STK4, SUMO1, TADA2B, TAF1L, TAF7L, TBL1Y, TBPL2, TDRD9, THOC2, TLK1, TLK2, TOP1, TOP1MT, TOP2A, TOX, TOX2, TOX3, TOX4, UBA2, UBE2A, UBE2B, UBE2I, UPF1, USP27X, USP48, USP51, UTY, VAPA, VAPB, VRK1, VRK2, WDR5B, ZBTB21, ZMIZ1, ZMIZ2, ZNHIT6, ZZZ3

Column: pone.0014122.s007.xls-SVM_predictions-Unnamed_3
Genes (342): AANAT, ACTA1, ACTA2, ACTBL2, ACTC1, ACTG2, ACTL10, ACTL7A, ACTL7B, ACTL8, ACTR10, ACTR1A, ACTR1B, ACTR2, ACTR3, ACTR3B, ACTRT1, ACTRT2, AK5, AK7, ARID3A, ARID3B, ARID3C, ARID5A, ARID5B, ASPNAT, ATAD2, ATAD2B, ATM, ATXN7L1, ATXN7L2, ATXN7L3, BAHD1, BAZ2B, BDP1, BNIP3L, BRD1, BRD2, BRD3, BRD4, BRD7, BRD9, BRDT, BRF1, BRPF1, BRPF3, BRWD1, BRWD3, BTAF1, CBX1, CBX5, CBX6, CBX7, CCDC40, CDC45, CDC5L, CDC73, CDY1, CDY1B, CDY2A, CDY2B, CDYL2, CENPA, CFDP1, CHD1L, CHD2, CHD5, CHD7, CHD8, CHD9, CRAMP1, CXXC1, DAXX, DCAF1, DMTF1, DNAJC1, DNAJC2, DNMT1, DNMT3A, DPF1, DYDC1, DYDC2, ELP1, ELP3, ELP4, ERCC6, ERCC6L, ERCC6L2, EZH1, FAM9B, G2E3, GID8, GNPNAT1, GON4L, GRHPR, GTF2F2, H2AB1, H2AB2, H2AB3, H2AC1, H2AC11, H2AC12, H2AC13, H2AC14, H2AC15, H2AC16, H2AC17, H2AC18, H2AC19, H2AC20, H2AC21, H2AC25, H2AC4, H2AC6, H2AC7, H2AC8, H2AJ, H2AZ2, H2BC1, H2BC11, H2BC12, H2BC13, H2BC15, H2BC17, H2BC18, H2BC5, H2BC9, H2BW1, H2BW2, H3-3A, H3-3B, H3-4, H3-7, H3C1, H3C11, H3C12, H3C13, H3C14, H3C2, H3C3, H3C6, H3C7, H3C8, H4C11, H4C12, H4C14, H4C15, H4C16, H4C2, H4C3, H4C4, H4C5, H4C6, H4C7, H4C8, H4C9, HR, HSPBAP1, ING4, ING5, INTS12, ISOC1, ISOC2, JADE1, JADE2, JADE3, JARID2, JMJD1C, JMJD4, JMJD6, KDM6B, KDM7A, L3MBTL1, L3MBTL3, L3MBTL4, LARP7, LCORL, LEO1, MBD4, MBD5, MBD6, MBTD1, MCM10, MCM2, MCM3, MCM4, MCM5, MCM6, MCM7, MCM8, MCM9, MDM2, MDM4, MED13L, MIDEAS, MIER1, MIER2, MIER3, MIS18BP1, MLLT10, MLLT3, MLLT6, MPHOSPH8, MSH3, MTF2, MYSM1, NAA10, NAA11, NAA30, NAA40, NAA50, NAA60, NAMPT, NAPRT, NAT10, NAT14, NAT8, NAT9, NFYC, NME5, NPM3, NSD2, NUP50, OFD1, ORC1, ORC2, ORC6, PAF1, PAFAH1B1, PHF1, PHF10, PHF12, PHF13, PHF14, PHF19, PHF2, PHF20, PHF20L1, PHF23, PHF8, PHGDH, PHIP, PHRF1, PIAS1, PIAS2, PIAS4, POLA1, POLA2, POLD2, POLE, POLE2, POLE4, POLR3B, POTEE, POTEF, PRDM1, PRDM5, PRDM6, PRIM1, PRIM2, PRIMPOL, PYGO1, PYGO2, RAD1, RAD54B, RAD54L, RAD54L2, RANBP1, RANBP3, RANBP3L, RBM8A, RBPJL, RCOR2, REC8, RERE, RNF125, RNF138, RTF1, SAT2, SCML2, SETD3, SETD4, SETD5, SETD6, SETMAR, SHPRH, SMAD2, SMAD4, SMAD5, SMAD6, SMAD7, SMAD9, SMARCAL1, SMC1B, SMCHD1, SMG1, SMYD1, SMYD3, SMYD4, SMYD5, SNAPC4, SNPH, STAG3, TAF11, TAF1L, TAF3, TAF4B, TAF7L, TAF8, TAF9B, TBL1Y, TBPL1, TBPL2, TCF19, TERF2, TIMELESS, TIPIN, TLE5, TNRC18, TOP1, TOP1MT, TOP2A, TRERF1, TRIM24, TRIM66, TTF1, TTF2, UBR7, UTY, YEATS2, ZBP1, ZMIZ1, ZMIZ2, ZMYM1, ZMYM4, ZMYM5, ZMYM6, ZMYND11, ZMYND8, ZNF541, ZRANB3, ZZZ3
